Paper: PMC5527359
Source: Rummagene, which extracts columns of genes from supplementary tables. Genes are given as human symbols even where the study used another organism, and not in the table's order.

Column: LIO2-2-099-s001.docx-0-Supplemental_Table_1
Caption: Supporting Information  Click here for additional data file
Genes (94): ACER2 ADAMTSL1 AK3 BNC2 BRD10 CAAP1 CCDC171 CDC37L1 CER1 CNTLN DENND4C DMAC1 DMRT1 DMRT2 DMRT3 DMRTA1 DOCK8 ELAVL2 EQTN ERMP1 FOCAD FOXD4 FREM1 GLDC GLIS3 HACD4 HAUS6 IFNA1 IFNA10 IFNA13 IFNA14 IFNA16 IFNA17 IFNA2 IFNA21 IFNA4 IFNA5 IFNA6 IFNA7 IFNA8 IFNB1 IFNE IFNK IFNW1 IFT74 IL33 INSL4 INSL6 IZUMO3 JAK2 KANK1 KCNV2 KDM4C KLHL9 LRRC19 LURAP1L MLANA MLLT3 MOB3B MPDZ MTAP NFIB PDCD1LG2 PLAA PLGRKT PLIN2 PLPP6 PSIP1 PTPRD PUM3 RANBP6 RCL1 RFX3 RIC1 RLN1 RLN2 RPS6 RRAGA SAXO1 SH3GL2 SLC1A1 SLC24A2 SMARCA2 SNAPC3 SPATA6L TEK TPD52L3 TTC39B TUSC1 TYRP1 UHRF2 VLDLR ZDHHC21 ZNG1A

Column: LIO2-2-099-s001.docx-1-Supplemental_Table_2
Caption: Supporting Information  Click here for additional data file
Genes (29): AK3 BRD10 CDC37L1 DMAC1 ERMP1 GLDC GLIS3 IL33 INSL4 INSL6 JAK2 KDM4C MLANA MPDZ PDCD1LG2 PLGRKT PLPP6 RANBP6 RCL1 RFX3 RIC1 RLN1 RLN2 SLC1A1 SPATA6L TPD52L3 TYRP1 UHRF2 VLDLR

Column: LIO2-2-099-s001.docx-2-Supplemental_Table_3
Caption: Supporting Information  Click here for additional data file
Genes (5): CASP7 CDKN2A IGFBP2 ITGA2 NF2

Column: LIO2-2-099-s001.docx-3-Supplemental_Table_4
Caption: Supporting Information  Click here for additional data file
Genes (79): ABHD5 ACE ANKHD1 ANKRD17 ANKRD35 ARHGAP29 ARHGAP4 ARL6IP1 ATP11B BLM CCNB1IP1 CD2BP2 CDKN1B CFAP44 CMKLR1 CSNK2A1 CTNNA3 DHRS2 DOCK4 DPP4 DROSHA DUOX1 ENOX2 ESF1 ETNPPL FOXO3 GABRG2 GBP7 GK2 GPC3 GPR75-ASB3 GPRIN3 GRK2 IGSF1 IL4I1 ITGA7 KCNH1 KNDC1 LDLR MAGEE1 MGRN1 MIGA1 MINAR1 MPP3 MYO5A NMT1 NOTCH3 OBSCN OR2M3 OR2T6 OR5A2 OR5B3 OR5D14 PLXNA3 POLE PSMC2 PTPRO RIPK4 RPS6KA1 SETDB1 SGCZ SIGLEC6 SLC26A9 SLC35G2 SLC43A1 SLC7A13 SOX5 SPEN TEX14 TMEM168 UNC13B USP34 VCAN VWA3B ZFYVE9 ZNF257 ZNF430 ZNF502 ZNF90
